Source: Rummagene, which extracts columns of genes from supplementary tables. Genes are given as human symbols even where the study used another organism, and not in the table's order.

Genes (8): SELENOT, SLC1A1, ANXA1, CDH5, ACTL8, DAGLA, DICER1, LSAMP
Column: 10194_2025_2254_MOESM3_ESM.xlsx-Supplementary_Table_3-Unnamed_5

Paper: PMC12849457
